Paper: PMC7446161 (part 2 of 2)
Gene lists read by software from the paper's tables and supplementary files (Rummagene). Names were converted to human gene symbols, whatever the organism studied; row order is not kept.

Column: 12943_2020_1249_MOESM8_ESM.xlsx-M14-sh_VS_shControl-geneID
Caption: were upregulated and 715 genes were downregulated after METTL14 knockdown (Fig. 4a; Additional file **8**)  Additional file 8: Table S3. shMETTL14 vs shCtrl differential expression
Genes (1257): PSMA1, SEMA4F, ZBTB32, RPTOR, ZRANB1, DCAF8, CIDEB, ALAS1, MAP4K4, GPR137, PCGF2, H2AC20, HOMEZ, ZNF329, COL6A6, SIAE, TCTA, SBSPON, FASTK, METTL21A, KLB, MINDY3, FGFR2, APP, ALKBH8, HP1BP3, TCEAL9, ABHD16B, RAP1B, HHLA2, RNF115, PSMC3IP, DENND1B, TMEM212, ITGA10, SRSF1, CNST, CAMTA2, OGFR, EIF3G, GNB1, NUDT6, WAPL, PRMT9, AFMID, PUS7L, SPON2, NSD1, GAL3ST2, PON2, MCC, SS18L2, SGSM1, SIRT5, TFPI, SLC16A4, DSG3, GTF2A2, EHD4, RASIP1, TMEM115, ZDHHC16, GPX3, PSMD3, AP3M1, ZFPM2, PPP3R1, POLR2H, ARSB, PTPRJ, CCND1, RHEB, BOLA2B, DNMBP, ORC2, MZF1, TIMM17A, MRTFA, CHCHD2, MLLT11, CCP110, DHX36, SZT2, STEEP1, SLC35F3, MICA, ARSI, CUL5, SMC3, YPEL1, FBXO36, NDOR1, C2CD4D, DAG1, ZNF644, GEMIN8, CLVS1, ZC3H11A, SAP30BP, GNAL, ZNF34, IGSF22, CHST11, CEP68, U2AF2, CCDC66, LRRC14, JAM3, SERPIND1, RBBP4, KAZALD1, MYO5B, RRP9, RER1, SLC5A3, DLG4, GPR22, NHERF2, PELI3, FIGNL2, RAB28, FN1, ANKRD6, RNF40, SHCBP1, LHFPL6, GLT8D1, RPL3, PTGES3, TPTE, HPS3, CHRNA3, CHP1, POLR3B, CLMP, DCUN1D5, HELZ, COX20, KRAS, EIF2S2, LOX, CNTD1, LXN, CLTCL1, RXRB, MVP, FRA10AC1, RIMKLA, BMP6, POGZ, DNHD1, LARP4, FSD2, ZNF557, RPS6KL1, COQ10B, KMO, MIB2, LRRC75A, PDCD6IP, ORC4, CASKIN1, MAP3K10, ODAPH, N4BP2L1, PKD2L2, GNG3, SRRM2, NBPF14, VIM, EXOSC9, DNAJC24, TXNDC5, TIAL1, DOK3, TM6SF1, OGFRL1, CHD3, MTMR10, FAM135A, NUDT19, EXOC2, ATN1, DTX3L, SPDL1, CDC27, POLE4, PSMD7, RNF213, P2RY12, KCNG2, BOP1, GBA2, PPP1R3B, TLCD2, PRPH2, ANXA1, RGL4, EPS15, DOP1A, SLC46A1, SFMBT2, SPSB3, SETX, GPM6B, DDX56, PTP4A1, NIPA2, TMEM138, PHF21A, NOXO1, TOR1A, ACSM3, FZR1, CYC1, CCDC152, ZNF461, ZNF142, TMEM120B, EPPIN, EIF3C, CCT3, ATF4, BTBD10, CPNE3, ZNF24, ELOA, TLCD1, ITGBL1, HIF1A, EDN1, COMMD7, ORC3, HNRNPU, GATAD1, ERVV-1, FAAP24, BOLA2, CAPN12, PDZK1, C19orf33, MAN1A2, SMARCAD1, MRPS12, GATD1, RCCD1, CWC25, TRIM67, PROX2, HSPA8, TM4SF20, ZDHHC20, EIF1AX, TRRAP, TIAM2, PRKDC, PGAM1, LCMT2, ACTR2, CCZ1, DNAJC10, AAMDC, M6PR, DIMT1, TMED6, PLP1, CCDC73, TMF1, FBLN1, RUMY3, NOP58, ARFRP1, LRRC25, RNF125, SETD6, TYMP, RPP38, KIF3A, ATL1, ZFP36, PLXNB2, TTC19, DNAJA1, ATG7, WDR26, CMPK1, SNX12, ADORA2B, AKAP19, GON4L, PDE8B, XRRA1, STK17A, PCP2, TNFSF13, ELOB, NR2E3, HSP90B1, LIN28B, RAD1, TTN, STUB1, ERF, ZNF33B, NDUFB9, SYAP1, SERBP1, ACAT2, HARS1, KCTD9, CCNYL1, ZNF492, TLCD3A, RHD, MRFAP1, ELAPOR1, RCC2, HYAL1, HIGD2A, PIWIL2, NIT1, MAGOH, GFM1, PTPMT1, RPL7, NUDCD2, ZNF550, IL16, CSDE1, PLXNC1, FSIP2, UBE2R2, TMEM179B, RAD23B, RNF149, FOXP4, RANBP2, STX3, RPS5, NOSTRIN, ZNF658, GK5, SYP, PISD, POLR3GL, PCDHA12, PTCD1, PROZ, CAVIN1, MTMR7, RASA1, HDGFL2, SSB, ZCCHC3, IL6ST, BAP1, MAB21L2, FNDC3A, CCNC, AZI2, COMMD9, C14orf93, UFM1, FRMD4A, CCDC6, RSPH3, RRBP1, CHUK, RAN, RPS18, HEXIM1, SPOUT1, USP8, TMED5, ZNF253, KMT5B, SERPINB9, PARP9, SMS, PRSS23, LSM8, NAT9, DUSP12, SCMH1, IFNAR1, ATP1A1, CS, TIGD5, PAPSS2, SF3B1, AHNAK, SLC31A1, RAB3GAP1, RPS14, LRRN4CL, CTCFL, TEKTIP1, TAF9, CEMP1, FAM169A, CYP20A1, MED31, CDK4, MRO, KDM1B, ZNF671, ZNF552, CC2D2A, NELFE, DHRS7, NFX1, SPAG8, SHQ1, ZNHIT2, LDLR, HEXD, RFC5, ANKRD16, SERPINH1, GSDMA, SRRT, SLC35B2, LPP, LYPD1, GNPNAT1, SCP2, CTAGE15, GALNT4, TBC1D8, CEP295, PCGF3, PHKG1, UBAP2L, TMED10, DOT1L, COPB2, C11orf52, DMTF1, CDC42SE1, CKS1B, PIK3R4, FBXO41, HOXC11, RPL23, SEZ6, RFX7, IER5L, GJD3, CYP19A1, KCNIP4, ATP6V1C2, CXCR6, SLC15A2, TRIM52, CARM1, EIF4E, LGALS8, ERAP1, EIF5A2, CACNG8, NAA25, ZNF337, FLYWCH1, MASP2, SRRM5, MLPH, THUMPD3, THSD7A, PPP1R12B, ANGPTL2, CDC37, VSIG8, DBNL, POFUT2, YPEL4, COX11, SLC9A3, FLNB, BICDL1, RUMY1, DNAJB11, MCTP1, MAF1, CNP, ZBTB46, SIK2, DND1, ARHGEF39, COL5A2, ST6GALNAC2, EIF4B, ZNF780B, IFNLR1, MRFAP1L1, CSF1R, SRSF10, MEAK7, MAMDC4, CFL1, HIVEP1, SNRNP200, SBF2, E2F5, LPAR6, NPTN, TMEM108, PTMA, PFDN1, GUF1, GPR151, H2AX, ZNF546, RALY, NDUFB8, SNU13, IRF7, LAMB4, FLNA, NICN1, ITPRIPL2, HNRNPA2B1, NAV2, HOXB9, COG5, RAD17, CDCA3, TFIP11, PFDN6, EDIL3, CISD3, ZNF562, ATP7A, CFLAR, DENND4C, SCO2, AMN1, TMEM204, DUSP28, AP3D1, ADAM9, PKM, YWHAZ, POLE3, ENO1, SLC35G2, RPL22, ATP5MF-PTCD1, NODAL, PCSK5, AGAP2, MEIS2, MEGF11, SASS6, SLK, EGLN2, MTRF1L, ZNF771, ARHGAP12, ISCU, RFC4, GOLGA6L22, GOLGA8J, HSP90AA1, SMIM17, INTS2, SMC1A, C1orf122, CLCC1, NAIF1, NANS, CEP63, MBNL1, SEC14L4, RNF169, HSPA1B, NUMA1, RUMY2, BTN3A2, NBPF10, KIF11, CLOCK, TMEM14B, SLC25A22, PRPSAP2, PLOD2, SHF, SIK1, ATG5, HEATR1, EEF1A1, CEP290, IL18BP, S1PR3, ATF7IP2, DSG2, ZNF584, PXMP4, LIMK2, SERAC1, PHF10, CENPF, ASB6, ZSCAN16, ASB16, ISLR, REV1, FXN, SAP18, LRRC37A2, WRNIP1, EIF3F, PROCR, DNM1L, NCOR1, CALM2, LTAP1, PAX8, MOCS2, GIMAP1, ELL3, SNAI3, TAF9B, EIF2AK1, SLC5A2, SLFNL1, ZNF805, ZNF566, HNRNPH3, COXFA4, KIF18B, KCNA7, UBE2D4, CXXC5, HYAL3, SMIM29, METTL8, SNAPC5, ANXA5, WASHC5, HGS, JARID2, NOMO2, UBE2L3, RUBCN, JMJD8, GRIN1, KCTD1, KIF5B, PIP5K1A, SYNGR2, VPS54, CCDC88A, SETD2, RPL10, UQCRH, WDR3, MCAM, CENATAC, TUBB3, TTC28, SKA1, KANK2, MTRR, STIMATE, GDF11, NEXN, CYB561, DNAH11, MRPL57, MTREX, PLEKHM3, MASTL, UQCC2, ABI1, ACO2, LAMC2, LRRC71, ACTA2, MAGEA12, FANCF, GTPBP10, HNRNPR, SDR39U1, CDHR3, H3C4, CCNF, ENOSF1, RNF41, RAB32, THAP9, SOS2, POLR1G, SLC22A5, LRRTM2, BORCS6, ABCE1, ANTXR2, MRPS25, SART1, SRP68, COL3A1, TGFBI, OTUB2, TPT1, MMP25, RIF1, GNAS, TSR1, AFG2B, PARK7, SPDYE6, HABP4, AKAP5, IFIT3, CEP85, CLN5, GZF1, WNT16, SLFN12, POLR1E, TMEM140, UCK2, GCAT, MAP7D1, NCOA4, SVIL, TUBD1, NOA1, DDAH1, MGAT4A, WRN, BCAN, TUT1, SLC2A1, POLD4, KNL1, GATC, RPL11, CASKIN2, PRAME, PEX39, CD68, ASPHD1, CCDC81, SNX27, ANGPTL6, POFUT1, DUS4L, WDPCP, DRAP1, GRSF1, CDKN2C, NFE2L3, PPP1R15A, MON1B, PTPN21, MATN2, SLC25A46, ASPHD2, DCAF1, DST, PCDH11Y, TIGD1, SCIN, ARG1, B3GALNT2, PRICKLE3, DCLRE1C, MIOS, MRPL3, MDN1, YDJC, PDE5A, LYSMD3, SLF2, WTAP, CCZ1B, TRAF7, APOL4, SCAP, MAST2, ELMOD3, AP3B1, NMT1, TIMCC, COX7A1, RPS6, LYZ, GOLGA8R, DDIT4, POLR2A, C6orf120, GTPBP8, TXNIP, SLC39A7, BDP1, SFT2D3, CTSZ, SDHC, AP1G2, NMNAT2, TOP6BL, ZNF101, AARS2, PERP, KRR1, SUV39H2, ZDHHC5, MPZL3, RNF43, IGSF6, COL6A1, ACIN1, POLR3H, CCBE1, UBE2D2, NFATC3, TUT7, NUFIP2, RMP64, GPR55, DENND10, SLC18A2, TRIM16, NBR1, TINF2, RTL1, TEAD1, GNPDA2, ARL17A, ACTR1A, CENPB, ANKRD23, KAT2B, ACSBG1, TASOR2, NKAIN4, PARD3, KLHL25, EIF2S1, DIS3, CXADR, CIT, MYEOV, SDCBP, HEXIM2, YWHAB, MIER1, NDUFS1, KBTBD4, TSSK4, PDE7A, ALK, CBX1, SOWAHD, ACOT13, AHR, PTK2, DHRS1, MUTYH, TSPYL6, IRS1, RBM8A, NBPF15, CLK3, SPON1, LDHB, GINS1, TMEM184A, PPP1R12C, LRP8, CNPY4, TBPL1, EEF1B2, SGMS1, FKBP1A, SYNC, CCNI2, SPRN, VRK2, ARL6IP4, KY, DDX21, SENP2, RAB40A, SLAIN2, USP6, RTL8A, EMILIN3, FGF14, TBCD, PRKAG1, FSCN2, NOLC1, PROS1, KANSL1, SFTPB, MXRA8, MED16, GGCX, ACER3, POM121, ZNF322, MED1, SHTN1, ZZEF1, KLHL12, WIPF3, SNX2, NAPB, SLC7A14, SCD, POLR2I, SERINC4, GPX4, CTSA, TRMT1L, HOXA3, ZNF628, NLRP12, FMNL3, C11orf71, FANCD2OS, TMBIM4, TIGD6, GCC2, TACC3, NUP88, PYROXD1, HK2, GABPB1, CRABP2, SRSF7, NPRL3, TUBA1B, INSIG1, RDH14, PRSS8, CCT5, LAIR1, GAPDH, ALG1, GPHRA, THBS2, ALG3, ADAMTS15, IGF1R, RPL36, ITPKA, EPN3, MFF, GPANK1, MOB1B, PDXK, PLPP6, NUP153, APPL1, STX16, GGA3, ASF1B, ASS1, SNAP47, C11orf68, RAB23, SHFL, STX19, PLPPR3, HSD17B1, TUBGCP5, PAFAH1B2, ANKRD62, EFHC1, STXBP1, GATD3, EXPH5, PIAS3, TOMM40, RPA3, HNRNPH1, ACTN4, F12, CFAP410, CPSF6, METTL25B, NID2, MIF4GD, RAP2C, SHISA5, USP34, TRIM59, GNRHR, PWP2, DFFB, SZRD1, STARD7, CRIM1, SLC4A5, HAGH, RYR3, SHPRH, OCLN, ARL4A, CSPP1, ZNF655, FUNDC2, HMGB2, ZNF154, ANGPT2, FBXL18, LRP6, SFN, TTPAL, GLYR1, SAMD11, PLP2, FDXACB1, EML6, SYNPO, C1orf52, S100A1, C1orf167, ZCCHC14, ST6GALNAC6, ELOVL1, INHBE, CELSR3, PHC1, CACFD1, GOLPH3, BIRC6, ERC1, HMGB1, WDR45B, CABYR, ADA, TNS3, EXOSC4, ELN, TAPBP, CD302, TPPP, VDAC3, PPIL6, GABPA, LRTOMT, ZBTB8A, ZNF488, DCAF17, FAM25C, PEG10, RHOT1, HSF4, UBE3A, SCARB2, CANX, C22orf23, TRAF3IP3, TRPV6, TOMM34, AGO1, ANXA8, GLO1, PUSL1, DCUN1D2, VWA1, GAB2, UNC5C, NR2F6, NKAPD1, OGA, CUTC, RHOB, LIPT1, PEX11B, FAM193B, CTSB, JAZF1, FAAP20, PRPF8, PITPNA, KATNAL1, B3GAT2, C15orf40, LRPPRC, PFKM, SATB2, PTMS, TIMM23, KCNAB1, BIRC3, FBXO10, UBA5, RHCE, TCP1, FKBP6, NUMB, EID2, SLC24A5, SMIM14, KHNYN, YIPF6, ADAM22, KIAA0825, MAGI2, FAM149B1, PHAX, DMXL2, EVI2B, VTI1A, TRMT61A, MC1R, GOLGA8K, LDB3, PAGR1, RBM27, PPWD1, PCDHGC3, GNRH1, AASS, PSMC4, RPL9, SOWAHA, USO1, SLC25A38, AFF4, MMP24, GTPBP6, PRICKLE4, MYO9A, ZSWIM1, TRIM41, RNF44, DENND11, FANCL, GPBAR1, SRSF5, STAG3, SLC25A5, TCF7L2, RHOQ, PPP1R12A, GUCY2C, GPBP1, SELENON, POLDIP2, FLG, FAM168B, TBC1D1, CDH12, MTSS1, STK4, THOC3, RFTN1, RELL2, PDE4DIP, MAP3K13, MARCKS, GPER1, YBX3, ARL4C, H1-4, IRF5, SDC2, CTNND1, PYGB, CCNK, MPDZ, AUNIP, PHKG2, RPL31, SUPT6H, DNAJC3, CABP7, TM7SF3, CBX5, MTG2, FAM50A, VGLL4, CCDC85B, UBP1, TAF6, SMN1, SLC29A2, TFAP2A, NCAPH2, EPHA2, ZNF865, DYNC1H1, FXR1, PLCD4, TMEM33, SLC38A1, TIRAP, FZD4, PSMC3, BRD3, ABHD2, FBXL5, GEMIN4, RAVER2, PAFAH1B1, TM9SF2, SLTM, NRM, AGGF1, TCF25, MBNL3, PHLPP1, WDR6, PAF1, MTDH, CYB5D2, AMMECR1L, FBLIM1, BMP2K, CACNB2, SLC25A25, SQSTM1, MED11, ECT2, ZC3H13, PASK, VPS53, GCFC2, ALDH3B1, H1-10, CAST, TCEAL3, KARS1, B3GALT6, CCNH, YIF1B, NDFIP2, GOLGA8O, MRPL35, PIH1D2, TCFL5, CUL1, YAP1, TUBA1A, INSYN1, HEATR5B, FBXL20, TSSK2, ZACN, ADAM10, ZNF609, SENP3, CSRNP2, SLC35A5, DDX46, NANOS1, OSGIN2, COPS6, NME6, SUN2, SNAP29

Column: 12943_2020_1249_MOESM10_ESM.xlsx-primer-Name
Caption: cells were grown in Dulbecco Modified Eagle Medium (Gibco, Carlsbad, CA, USA) supplemented with **10**  Additional file 10: Table S5. Reagents and antibodies
Genes (11): GAPDH, EDN1, GNAL, METTL3, ASS1, METTL14, DNAH11, YTHDF2, YIPF6, WTAP, PERP
